Paper: PMC12494858
Source: Rummagene, which extracts columns of genes from supplementary tables. Genes are given as human symbols even where the study used another organism, and not in the table's order.

Column: mmc1.pdf-3-FGFBP3
Genes (20): AHNAK, ANXA5, CDKN2B, CKS2, CTSZ, EMP2, EMP3, FKBP10, FZD2, GPC4, GPX8, HOXD8, JAM2, LAMB2, PDIA4, SERPINH1, SIX5, TCF7L1, TP53, TUBA4A
